Paper: PMC11319515
Gene lists read by software from the paper's tables and supplementary files (Rummagene). Names were converted to human gene symbols, whatever the organism studied; row order is not kept.

Column: 12015_2024_Article_10743.nxml-Table_1-Unnamed_0
Genes (12): NGFR, DPP4, PDPN, ITGAV, CD164, VCAM1, CD200, CD24, NT5E, CD34, THY1, MCAM

Column: 12015_2024_Article_10743.nxml-Table_1-Unnamed_1
Genes (14): PDGFRA, CD24, CD200, THY1, NGFR, CD34, ITGAV, VCAM1, NT5E, ALPL, PDPN, ENG, MCAM, DPP4
